Paper: PMC12119021
Source: Rummagene, which extracts columns of genes from supplementary tables. Genes are given as human symbols even where the study used another organism, and not in the table's order.

Column: pone.0321757.s002.pdf-0-m6A_related_genes_list
Genes (16): YTHDC1, METTL16, RBM15, VIRMA, RBM15B, METTL3, IGF2BP3, ALKBH5, WTAP, METTL14, CBLL1, IGF2BP1, HNRNPA2B1, IGF2BP2, HNRNPC, FTO

Column: pone.0321757.s002.pdf-0-Unnamed_0
Genes (17): METTL5, CBLL1, YTHDF3, ZC3H13, EIF3A, YTHDF1, YTHDF2, ZNF217, ELAVL1, YTHDC2, RBMX, FMR1, EIF3B, METTL4, TP53, LRPPRC, ZCCHC4

Column: pone.0321757.s003.pdf-0-Gene
Genes (6): YTHDC1, IGF2BP2, GAPDH, RBM15, WTAP, EIF3B

Column: pone.0321757.s006.pdf-0-RBP
Genes (16): TARDBP, UPF1, FUS, ALYREF, RBMX, U2AF2, ELAVL1, DDX3X, RBFOX2, G3BP1, HNRNPC, LIN28B, U2AF1, YTHDF1, YTHDC1, RNPS1

Column: pone.0321757.s006.pdf-0-RBP_1
Genes (15): DDX3X, YTHDF1, HNRNPC, ELAVL3, G3BP1, ELAVL1, TARDBP, U2AF1, YTHDF2, CSTF2T, PTBP1, U2AF2, ALYREF, FUS, RBMX

Column: pone.0321757.s006.pdf-1-HNRNPM
Genes (8): IGF2BP3, PTBP1, NXF1, RNPS1, LIN28B, TARDBP, RBMX, RBFOX2

Column: pone.0321757.s006.pdf-1-U2AF1
Genes (7): TARDBP, RBMX, ELAVL1, YTHDC1, U2AF2, YTHDF1, ALYREF

Column: pone.0321757.s007.pdf-0-TF
Genes (20): CDK9, MYCN, MXI1, NRF1, SUZ12, YY1, USF2, MITF, ATF3, SMARCA4, E2F6, POLR2A, MAX, WDR5, TBP, EGR1, MNT, CTCF, USF1, MYC

Column: pone.0321757.s007.pdf-0-TF_1
Genes (20): HOXB13, E2F1, NOTCH1, MED1, BHLHE40, ESR1, ELF1, HNF4A, BRD2, MYC, MXI1, E2F4, KMT2A, MITF, NFYA, MAX, BRD4, EGR1, CTCFL, CTCF

Column: pone.0321757.s007.pdf-1-TFAP2A
Genes (13): HNF4A, FOXA2, FOXA1, CEBPB, NRF1, EGR1, FOSL2, CEBPA, GABPA, USF1, ETV1, CREB1, GATA6

Column: pone.0321757.s007.pdf-1-POLR2A
Genes (13): SP2, YY1, SUPT5H, SP1, SMC3, RUNX1, ZNF143, USF1, RAD21, USF2, ZEB1, TFAP2A, TBP
